Paper: PMC11024626
Source: Rummagene, which extracts columns of genes from supplementary tables. Genes are given as human symbols even where the study used another organism, and not in the table's order.

Column: main.nxml-Table_4-Positive_borehole
Genes (10): ATP5PF, F10, F11, F12, F2, F3, F5, F7, F8, F9
